Paper: PMC6445725
Source: Rummagene, which extracts columns of genes from supplementary tables. Genes are given as human symbols even where the study used another organism, and not in the table's order.

Column: v1.xml-Table_1-Protein
Genes (47): ABCA13, AHNAK, ALMS1, ARFGEF3, ARHGAP33, ATP1A4, BPTF, CAMSAP2, CEP350, COL12A1, CR1, CTAG1A, CTAG2, DCHS2, EIF5B, EML3, EPPK1, EPS15, FAM13A, FGD5, FSCB, GCC2, GOLGA6L4, GPATCH8, HIVEP1, HRNR, KIF13B, KIFC1, MAPK8IP3, MED14, MKI67, MUC17, PCNX3, PDE4DIP, PLCE1, PLEKHH2, SH3KBP1, SIPA1L3, SMG1, SNX18, SOX4, SPTY2D1, TIMELESS, TNS1, TNXB, TPX2, ZNF687

Column: v1.xml-Table_2-Protein
Genes (29): ABI3BP, AHNAK2, ANKRD6, CAPRIN1, CDH23, CHD1, CLIP2, CREBBP, DCHS1, DDX24, HELZ2, INO80D, KIF21A, KIF24, MCM4, MED13, MIDEAS, MTCL1, MYH7B, NCKAP5, PCDHA1, PTK2, RAB11FIP1, RP1L1, SIPA1, TCHH, USP42, ZMYM4, ZNF831
